Gene lists read by software from the paper's tables and supplementary files (Rummagene). Names were converted to human gene symbols, whatever the organism studied; row order is not kept.

Genes (12): RPL21, RPL29, RPL32, RPL34, RPL38, RPS16, RPS21, RPS23, RPS24, RPS27, RPS29, RPS6
Column: v1.xml-Table_1-Genes

Paper: PMC3227680
